Paper: PMC11782569
Gene lists read by software from the paper's tables and supplementary files (Rummagene). Names were converted to human gene symbols, whatever the organism studied; row order is not kept.

Column: 41598_2025_86891_MOESM1_ESM.docx-0-Gene_symbol
Genes (13): POLI, CDH1, NRG2, FGF1, CAPN3, GPR157, STAT5A, DNAJC6, STC1, DPYSL4, PHOX2A, ETNK2, CREB3L1

Column: 41598_2025_86891_MOESM1_ESM.docx-1-Gene_symbol
Genes (11): STAT5A, IMPA2, HOXA7, POSTN, POLI, HOXD9, DPYSL4, CAPN3, FGF1, KCNIP1, MAP3K6
